Paper: PMC4133071
Gene lists read by software from the paper's tables and supplementary files (Rummagene). Names were converted to human gene symbols, whatever the organism studied; row order is not kept.

Column: 12864_2013_Article_6341.pdf-18-Gene_name
Genes (9): ACTB, AMH, B2M, DDX4, GAPDH, RPL17, RPS4X, SOX17, SOX9
